Paper: PMC8138431
Source: Rummagene, which extracts columns of genes from supplementary tables. Genes are given as human symbols even where the study used another organism, and not in the table's order.

Column: fimmu-12-636623.nxml--Ensembl_Human_Ortholog_Gene_ID
Caption: homologs tlr3 (65), tlr7 (70), tlr8a (70), tlr8b (70), and tlr9 (70, 71) ( **Table 3**)  TLR genes in zebrafishENSG00000174125ENSG00000137462ENSG00000164342ENSG00000187554ENSG00000196664ENSG00000101916ENSG00000239732
Genes (7): TLR1 TLR3 TLR8 TLR5 TLR9 TLR7 TLR2
